Source: Rummagene, which extracts columns of genes from supplementary tables. Genes are given as human symbols even where the study used another organism, and not in the table's order.

Genes (7): ACVR1, ACVR1B, BMPR1A, BMPR1B, BMPR2, KDR, TGFBR1
Column: v1.xml-Table_3-IC50_nM

Paper: PMC5483997
